Paper: PMC12594247
Gene lists read by software from the paper's tables and supplementary files (Rummagene). Names were converted to human gene symbols, whatever the organism studied; row order is not kept.

Column: jir-18-15357.nxml-Table_1-Target_Gene
Genes (18): RELA, JAK2, KIT, TNF, PTGS1, AKT1, VCAM1, ACE, SIRT1, PTGS2, HIF1A, ICAM1, EGFR, PPARG, IL2, MMP9, ITGB2, BCL2
